Paper: PMC13651423
Gene lists read by software from the paper's tables and supplementary files (Rummagene). Names were converted to human gene symbols, whatever the organism studied; row order is not kept.

Column: 12967_2026_8456_MOESM3_ESM.docx-1-TAS2Rs
Genes (24): TAS2R1 TAS2R10 TAS2R14 TAS2R16 TAS2R19 TAS2R20 TAS2R3 TAS2R30 TAS2R31 TAS2R38 TAS2R39 TAS2R4 TAS2R40 TAS2R41 TAS2R42 TAS2R43 TAS2R45 TAS2R46 TAS2R5 TAS2R50 TAS2R60 TAS2R7 TAS2R8 TAS2R9

Column: 12967_2026_8456_MOESM3_ESM.docx-2-Gene
Genes (12): ATG16L1 ATG2A ATG5 ATG7 GAPDH MAP1LC3B TAS2R10 TAS2R14 TAS2R38 TAS2R39 TAS2R8 VEGFA
